Paper: PMC11054470
Source: Rummagene, which extracts columns of genes from supplementary tables. Genes are given as human symbols even where the study used another organism, and not in the table's order.

Column: pharmaceutics-16-00476.nxml-Table_2-Target_Gene_s
Genes (19): CXCR4, NFKB1, BIRC3, CCL22, SERPINA3, NNMT, JUN, LTF, KRT17, FOS, EGFR, TNC, MMP12, IL37, KRT16, MT4, DPP4, IL4R, PI3
